Paper: PMC8878972
Gene lists read by software from the paper's tables and supplementary files (Rummagene). Names were converted to human gene symbols, whatever the organism studied; row order is not kept.

Column: viruses-14-00377.nxml--Gene
Caption: FC: −3.95, Protein cramped-like (CRAMP1, FC: −4.02), and Hornerin (HRNR, FC: −3.93) (Figure 2B, **Table 2**)  List of protein levels altered at least 2-fold and significant by t-test (p-value < 0.05) or Z-score (≥1.96σ or ≤−1.96σ)p-ValueRGS5FBXO11UHRF2ANK3LRRC17LINC01565TYRRASAL1USP36ADCY10ISL1CXCL8MX1FAM47EOS9SNX31IFIT3SH3RF3HLA-AMOCOSSLC26A6OAS2NMES1ISG15GCOAS3IFIT2NPATIFIT1ATP5G2IFI44EFCAB14UNC80RPL3LRREB1LINC00615ALDH1A3MX2ISG20STK31SAMHD1STC1MT2AHLA-BFAM83GTFPI2IL33PAMR1IFI6MED13LDMXL2TNFAIP8L2BST2TIMP1EPSTI1UBE2L6ABCA13STAT1FOSL1APOL1HERC5LGALS9HABP2PARP9PLAURKIF16BHLA-CCTSSMT1FCOL4A3BPIL6NT5ECXCL1BMPERPLSCR1NAMPTSPTA1CDCP1SOD2SYT7ZBTB38IFI44LBECN1PTGS2CTTNBP2PTX3CMPK2HSD11B1ABCA5DDX58MT1EIL4I1AMOTOAS1THEMIS2DHX58CCL2ANGPTL4USP3GFPT2RAC2EIF2AK2SP110HMGA2CLDN11FABP1TMC7ROR1MISPPUS10CD82OASLIL1BNOTCH2NLHBBIFIH1CD44LAP3NDRG1SLC2A1C1SSLC2A3ANAPC16ASS1COL28A1KRT1LRRC4CC12orf56MCF2LANO2HLA-GZNF34RNF24PMAIP1ARRDC3NCOA4CALCOCO2KIF1ACOL1A1ZNF668COL1A2DENND6ACOL3A1OSBPL2TAF1LNCBP2-AS2ZNF469KIF11SPARCCOL5A1KLHL5CNN1RBMXL3SCDNPC2CALD1UBR7PCOLCESLIT3ZFP36L1ZNF133FOXQ1CRAMP1DESKRT9ENAMEDIL3HRNR
Genes (165): ABCA13, ABCA5, ADCY10, ALDH1A3, AMOT, ANAPC16, ANGPTL4, ANK3, ANO2, APOL1, ARRDC3, ASS1, ATP5MC2, BECN1, BMPER, BST2, C12orf56, C1S, CALCOCO2, CALD1, CCL2, CD44, CD82, CDCP1, CERT1, CLDN11, CMPK2, CNN1, COL1A1, COL1A2, COL28A1, COL3A1, COL5A1, COXFA4L3, CRAMP1, CTSS, CTTNBP2, CXCL1, CXCL8, DENND6A, DES, DHX58, DMXL2, EDIL3, EFCAB14, EIF2AK2, ENAM, EPSTI1, FABP1, FAM47E, FBXO11, FOSL1, FOXQ1, GC, GFPT2, HABP2, HBB, HERC5, HLA-A, HLA-B, HLA-C, HLA-G, HMGA2, HRNR, HSD11B1, IFI44, IFI44L, IFI6, IFIH1, IFIT1, IFIT2, IFIT3, IL1B, IL33, IL4I1, IL6, ISG15, ISG20, ISL1, KIF11, KIF16B, KIF1A, KLHL5, KRT1, KRT9, LAP3, LGALS9, LRRC17, LRRC4C, MCF2L, MED13L, MISP, MOCOS, MT1E, MT1F, MT2A, MX1, MX2, NAMPT, NCBP2AS2, NCOA4, NDRG1, NPAT, NPC2, NT5E, OAS1, OAS2, OAS3, OASL, OS9, OSBPL2, PAMR1, PARP9, PCOLCE, PLAUR, PLSCR1, PMAIP1, PTGS2, PTX3, PUS10, RAC2, RASAL1, RBMXL3, RGS5, RIGI, RNF24, ROR1, RPL3L, RREB1, SACK1G, SAMHD1, SCD, SH3RF3, SLC26A6, SLC2A1, SLC2A3, SLIT3, SNX31, SOD2, SP110, SPARC, SPTA1, STAT1, STC1, STK31, SYT7, TAF1L, TFPI2, THEMIS2, TIMP1, TIPE2, TMC7, TYR, UBE2L6, UBR7, UHRF2, UNC80, USP3, USP36, ZBTB38, ZFP36L1, ZNF133, ZNF34, ZNF469, ZNF668
